Paper: PMC10806268 (part 33 of 167)
Source: Rummagene, which extracts columns of genes from supplementary tables. Genes are given as human symbols even where the study used another organism, and not in the table's order.

Column: mmc5.xlsx-h_all_v2022_1_Hs_symbols-Unnamed_102
Genes (1804): AANAT, AARS2, AASDH, ABAT, ABCA1, ABCA12, ABCB4, ABCB8, ABCC1, ABCC6, ABCC8, ABHD2, ABI2, ABI3BP, ABO, ABT1, ACAA1, ACACA, ACADL, ACADS, ACKR2, ACLY, ACO2, ACOD1, ACSM2B, ACTA2, ACTB, ACTG1, ACTL10, ACTN2, ACTR8, ADAM17, ADAM28, ADAMTS14, ADAMTS18, ADAMTSL5, ADCY3, ADCY5, ADCY6, ADCY8, ADCY9, ADCYAP1R1, ADD1, ADGRF5, ADH1C, ADH7, ADIG, ADIPOQ, ADIPOR1, ADORA1, ADORA2A, ADORA2B, ADORA3, ADPGK, ADRA1A, ADRA2A, ADRA2B, AFG1L, AFG3L2, AGER, AGO1, AGTR1, AGTR2, AHCY, AHI1, AHSP, AICDA, AIDA, AJAP1, AKAP5, AKIRIN2, AKR1C2, AKR1C3, AKT2, ALDH2, ALG2, ALKAL1, ALOX15B, ALPL, AMFR, ANAPC2, ANGPT1, ANGPT2, ANK3, ANKRD6, ANO3, ANXA1, ANXA3, AP1B1, AP1G1, AP2S1, AP3B1, AP3M1, AP3S1, APEX1, APLF, APOA1, APOH, APOL1, APP, AQP11, AQP2, AQP4, AR, ARAF, ARAP1, ARF3, ARF4, ARF6, ARFIP2, ARHGAP35, ARHGAP39, ARHGAP8, ARHGEF12, ARHGEF15, ARHGEF5, ARHGEF7, ARID1B, ARID5A, ARL6IP1, ARNT2, ARPC1B, ARPC2, ARPP19, ARRB2, ASB3, ASIC1, ASMT, ASTN2, ASXL1, ATF2, ATF4, ATG12, ATG13, ATG14, ATG16L2, ATG5, ATP1A2, ATP1A3, ATP1B1, ATP1B3, ATP2B1, ATP2B2, ATP2B3, ATP2C1, ATP2C2, ATP5F1B, ATP5F1C, ATP5ME, ATP6AP1, ATP6V0A2, ATP6V0C, ATP6V1B2, ATP8B1, ATPSCKMT, ATR, ATRN, ATRX, ATXN7, AURKA, AVPR1B, B3GLCT, B4GALT5, B4GALT6, B9D2, BAAT, BACE1, BAG4, BAG6, BAK1, BAMBI, BATF, BAX, BBS4, BBS5, BCHE, BCKDHA, BCL10, BCL3, BCL7A, BFSP2, BHLHE41, BHMT, BID, BIN1, BIN3, BIRC6, BLK, BLOC1S6, BMP2, BMP5, BMP6, BMP7, BMPR2, BPIFB1, BRAF, BRCC3, BRMS1, BRSK2, BSN, BTBD9, BUB1B-PAK6, C1QL1, C1QL3, C2CD5, C3AR1, C4BPA, CABP4, CACNA1G, CACNA2D1, CACNG7, CADM4, CALHM1, CALM1, CALML6, CALY, CAMK2D, CAMLG, CAPN2, CAPN3, CAPZA1, CARD11, CARD9, CARMIL1, CASP7, CASP8, CASP9, CASR, CATSPERT, CAV2, CAV3, CBFB, CBL, CBLN1, CBX3, CCDC62, CCDC63, CCDC66, CCL17, CCL2, CCL21, CCL24, CCL5, CCL7, CCN3, CCN4, CCNB1, CCND1, CCNY, CCP110, CCR9, CCSAP, CCT3, CD160, CD1C, CD1E, CD300E, CD36, CD3G, CD4, CD46, CD47, CD6, CD70, CD74, CD80, CD86, CD99, CDC14C, CDC16, CDC26, CDC42EP4, CDC50A, CDC6, CDCA5, CDCA8, CDK1, CDK12, CDK5RAP3, CDT1, CEACAM20, CEACAM3, CENPA, CENPE, CENPF, CENPO, CEP43, CERS4, CERS5, CES1, CFAP20, CFAP46, CFAP73, CFB, CFHR5, CFLAR, CHCHD1, CHCHD10, CHD3, CHD4, CHD7, CHI3L1, CHMP2A, CHMP2B, CHODL, CHP1, CHRM3, CHRM4, CHRNA2, CHRNA6, CHRNA7, CHRNB1, CHRND, CHST2, CHUK, CILP2, CKS2, CLASP1, CLCA4, CLCN3, CLCNKB, CLDN14, CLDN25, CLDN4, CLDN7, CLEC3B, CLEC4C, CLIP1, CLIP3, CLSTN3, CLU, CMKLR1, CNIH3, CNN2, CNOT11, CNR1, CNTNAP1, CNTNAP2, CNTRL, COL11A1, COL1A1, COL28A1, COL2A1, COL5A3, COPRS, COPS8, COX19, COX5A, COX6A1, COX7B, CPEB1, CPM, CPSF4, CPT1A, CRBN, CRHBP, CRKL, CRLS1, CRTC1, CRY2, CRYM, CSF1R, CSH2, CSN2, CSNK1E, CSNK2A1, CSNK2A2, CST1, CTCF, CTCFL, CTNNBIP1, CTNND2, CTR9, CTSC, CTSE, CTSG, CTTN, CUEDC2, CUL7, CX3CR1, CXADR, CXCL11, CXCL2, CXCL6, CXCL8, CXCR2, CXXC1, CXXC4, CYBB, CYGB, CYP1B1, CYP26B1, CYP27B1, CYP2E1, CYP39A1, DAND5, DAXX, DBF4, DCAF13, DCC, DCP2, DCTN1, DCTN3, DDC, DDI2, DDX5, DDX51, DEFA1B, DEFB129, DEFB130A, DENND6A, DENND6B, DEPDC5, DET1, DFFA, DHCR7, DHRS3, DHX36, DICER1, DKC1, DLAT, DLG1, DLG2, DLST, DLX5, DMPK, DMRT1, DMRTA2, DMRTC2, DNAAF6, DNAH5, DNAJB12, DNAJC30, DNASE1, DNM2, DNMT3B, DOCK1, DOCK11, DOCK2, DOCK3, DPEP2, DPP4, DPY19L3, DRD1, DRD4, DSCAM, DSTYK, DTD1, DTX1, DUOX2, DUSP10, DUSP3, DUT, DVL2, DYNC2H1, DYNLRB2, DZIP1, EDN1, EDN2, EEF1E1, EEF2K, EFEMP1, EFNA3, EFNA5, EFNB2, EGF, EGLN1, EHD1, EHMT2, EIF2B4, EIF2B5, EIF3A, EIF4G1, EIF5, EIF6, ELAC1, ELANE, ELAVL1, ELAVL2, ELAVL4, ELN, ELOB, EMC10, EMILIN1, EMP2, ENDOG, ENSA, ENTPD7, EP300, EPB42, EPHA1, EPHA3, EPHA4, EPHB1, EPHB2, EPS8, ERBB2, ERCC2, ERCC6, ERCC8, EREG, ERG28, ERLIN2, ERN2, ERP29, ERRFI1, ESCO1, ESR1, ESRRA, ETFBKMT, EVI2B, EXOC3, EXOSC3, EXT2, F11R, F2, F2R, F2RL3, FA2H, FADS1, FAF2, FAM209A, FAM20A, FANCG, FASLG, FBLIM1, FBN2, FBP1, FBXL15, FBXL17, FBXL22, FBXO17, FBXO22, FBXO27, FBXO5, FBXO7, FBXO8, FBXW7, FCER2, FCHSD1, FCRL3, FCRLB, FDX1, FERMT1, FGD1, FGF19, FGF2, FGF6, FGFR1, FGFR2, FGFR4, FGG, FGR, FHOD1, FIG4, FIS1, FKBP1B, FKBP8, FLACC1, FLI1, FLII, FLNA, FLT1, FMN2, FNDC3A, FOXA2, FOXC1, FOXC2, FOXD3, FOXF1, FOXH1, FOXJ1, FOXJ3, FOXK1, FOXK2, FOXL1, FOXN1, FOXN3, FOXO1, FOXO3, FOXP1, FOXP3, FPR1, FRMD4B, FRS2, FSHB, FTMT, FUZ, FYN, FZD5, FZD9, G0S2, GABRA1, GABRA5, GABRB2, GABRE, GABRR1, GAL3ST3, GALNT16, GALNT3, GAS6, GATA6, GATD1, GBA3, GBF1, GCA, GCC1, GCH1, GCKR, GCLC, GCN1, GDF2, GDF5, GDI1, GDNF, GEM, GEN1, GFAP, GFER, GFPT2, GGA3, GGPS1, GGT1, GGT7, GHR, GHRH, GHRHR, GHRL, GHSR, GIGYF2, GINS2, GIPC1, GJA1, GK2, GLI1, GLI3, GLIPR2, GLMN, GLRA1, GLUD1, GLUD2, GLYCTK, GMNN, GNA13, GNA15, GNAI1, GNGT1, GNRH1, GOLGA4, GOLGA8N, GORASP1, GP5, GP9, GPAM, GPC3, GPR156, GPR3, GPR37L1, GPR62, GPS2, GRAMD1B, GRB14, GRHL3, GRIA1, GRIK1, GRIN1, GRIN2B, GRIN2C, GRK1, GRK6, GRM1, GRM8, GRN, GSK3B, GSPT2, GSTA2, GTF2F1, GTPBP4, GYG1, H1-5, H2AC16, H2AC18, H2AC4, H2AC7, H2BC11, H2BC12, H2BC13, H2BC14, H2BC7, H2BC9, H3C11, H3C12, H3C13, H3C3, H3C4, H3C6, H3C7, H4C1, H4C14, H4C2, H4C4, H4C6, H4C9, HACE1, HAMP, HAP1, HAVCR2, HBQ1, HDAC1, HDAC2, HDAC3, HDAC7, HECTD1, HECW2, HES1, HFE, HHEX, HIBADH, HIF1A, HIP1R, HJURP, HKDC1, HLA-DQA1, HLA-DRB5, HMGA2, HMGB1, HMOX1, HNF1B, HNRNPAB, HNRNPD, HNRNPM, HOMER1, HOXA11, HOXA2, HP, HPN, HRAS, HRH1, HS3ST3B1, HSD17B6, HSF1, HSP90AA1, HSP90B1, HSPA13, HSPA1A, HSPA1B, HSPA2, HSPB1, HSPB6, HSPD1, HTR2A, HTR2C, HTT, HYDIN, IAPP, IARS1, IARS2, ICOSLG, ID2, IDH1, IFI27, IFI6, IFIT1, IFIT5, IFITM3, IFITM5, IFNA2, IFNA8, IFNAR1, IFNG, IFNGR2, IFNK, IFNLR1, IFT38, IFT46, IFT56, IGF2, IGF2R, IGFBP2, IGFBP5, IGFBP6, IGL, IKBKE, IKBKG, IL10, IL12B, IL13RA1, IL13RA2, IL17RD, IL18, IL1A, IL1RN, IL25, IL3, IL33, IL36R, IL6R, IL6ST, IL7, IMPACT, INCENP, ING2, INHA, INO80B, INO80E, INPPL1, INVS, IQSEC1, IRAG2, IRAK1, IRF7, IRGM, IRX3, ISG20, ISL1, ITGA10, ITGA7, ITGB1, ITGB1BP1, ITGB3, ITGB4, ITGB6, ITIH1, ITIH4, ITPKC, ITPR1, IVL, JAK2, JAZF1, JMJD8, JUN, JUND, KANK1, KAT2B, KAT7, KAZN, KCNAB1, KCNB1, KCNE5, KCNH2, KCNIP2, KCNJ10, KCNJ2, KCNJ4, KCNK15, KCNMB2, KCNN3, KCNN4, KCNV2, KDM3A, KDM4B, KEAP1, KIAA1614, KIF16B, KIF22, KIF2C, KIF3C, KIF5B, KIR2DL4, KIT, KLC4, KLF13, KLF16, KLF6, KLHL3, KLRB1, KMT5C, KPNB1, KRT1, KRT10, KRT12, KRT73, KRT75, LACC1, LACRT, LAMA5, LAPTM4B, LARS1, LAS1L, LCAT, LCE1E, LCE2A, LCK, LCN2, LDLR, LDLRAP1, LEP, LEPR, LFNG, LGALS1, LGALS9, LIF, LIG1, LILRA4, LILRB1, LIMCH1, LIME1, LIMS2, LIPE, LIPG, LIPI, LMAN1, LMAN1L, LMO4, LMOD2, LMTK2, LMX1A, LOC102724971, LOX, LOXL3, LPAR1, LPIN2, LRFN4, LRGUK, LRP5, LRP6, LRRC14, LRRC7, LRRC8A, LRRK2, LSM10, LSM4, LSM8, LTBP3, LTC4S, LTF, LUM, LYN, LYPLA2, M6PR, MACF1, MAF, MAK, MAL, MAP1B, MAP2K1, MAP3K10, MAP3K5, MAP3K8, MAP4, MAPDA, MAPK1, MAPK14, MAPK9, MAPKAPK2, MAPT, MARCHF3, MARCHF4, MAS1L, MATN4, MBD3, MBOAT1, MC5R, MCC, MCF2, MCM4, MCRS1, MDK, MDN1, MED21, MED7, MEF2C, MEIOSIN, MEIS1, MELK, MESD, MET, METTL3, MFSD2A, MGAT1, MGST3, MICOS10, MICU3, MIF, MIOS, MKS1, MLKL, MLLT11, MLST8, MLYCD, MMACHC, MMP10, MMP12, MMP15, MMP20, MMP9, MMUT, MOB2, MORF4L2, MPG, MPLKIP, MPPE1, MROH2B, MRPL1, MRPL12, MRPL34, MRPL44, MRPL53, MS4A6E, MSH2, MT-ATP8, MT-ND1, MT-ND4, MT-ND4L, MT1E, MTM1, MTNR1A, MTOR, MTPN, MUC7, MUCL1, MYC, MYCBP2, MYH10, MYH9, MYL12B, MYMK, MYO1C, MYO7B, MYOC, MYOD1, MZT1, NAAA, NABP1, NAF1, NAIP, NALCN, NALF1, NANOS1, NCAPD3, NCAPG2, NCF1, NCK1, NCOA2, NCOR1, NCOR2, NCSTN, NDFIP2, NDN, NDST1, NDST2, NDUFA13, NDUFA3, NDUFB1, NDUFB2, NDUFS4, NDUFV2, NECTIN2, NEDD4, NEDD4L, NEFL, NETO2, NEU4, NF1, NFASC, NFATC2, NFATC4, NFKB1, NFKBID, NFYA, NGF, NGFR, NHERF1, NKIRAS1, NKX2-2, NLGN1, NLGN2, NLGN3, NLRC3, NLRC4, NLRP1, NMBR, NME2, NMU, NMUR2, NOB1, NODAL, NOL3, NOS1AP, NOS3, NOTCH1, NOTCH4, NOX4, NPM1, NR1H4, NR3C1, NR4A3, NRBP2, NRP1, NRROS, NRXN1, NSA2, NSMCE2, NSMF, NT5C2, NTF4, NTRK3, NUDT1, NUDT9, NUMA1, NUP107, NUP155, NUP98, NUPR1, OAS2, OBSCN, OBSL1, ODF2, OGG1, OGT, OPCML, OPN1MW, OPN1MW2, OPN1SW, OPRL1, OPRM1, OR10J5, OR14C36, OR2B11, OR2C1, OR51F2, OR5L1, OR5M3, OR5P2, OR6T1, OR7D4, OR8H1, OR8K5, ORC3, OSBPL2, OSBPL6, OSM, OSR1, OTOP1, OTUD7B, OXT, OXTR, P2RX1, P2RY1, P2RY11, P2RY12, P2RY2, P3H2, PA2G4, PABIR1, PACS2, PACSIN2, PAEP, PAG1, PAK1, PAK2, PAM, PAOX, PAPLN, PARD6G, PARK7, PCDHB12, PCDHGC5, PCK1, PCK2, PCMT1, PCMTD2, PCNA, PCNT, PCSK9, PDCD1, PDCD10, PDCD4, PDE12, PDE4B, PDGFA, PDGFC, PDGFRB, PDIA5, PDK3, PDLIM4, PDXK, PDZRN3, PEAR1, PELI1, PER3, PEX19, PEX2, PFDN4, PFKM, PFN2, PGA4, PGAP4, PGAP6, PGC, PGD, PHACTR4, PHB2, PHC2, PIAS4, PID1, PIDD1, PIEZO2, PIGT, PIGW, PIK3C2B, PIK3C3, PIK3R1, PIK3R2, PIN1, PINK1, PINX1, PISD, PITPNM1, PIWIL3, PKD2, PKIG, PLA2G10, PLA2G1B, PLA2G4A, PLA2G4F, PLA2G7, PLA2R1, PLAAT3, PLCG2, PLCL2, PLCXD2, PLD4, PLD6, PLEKHG7, PLEKHH2, PLEKHO2, PLG, PLK2, PLK3, PLK5, PLOD3, PLPPR2, PLXNA3, PLXNA4, PML, PNLDC1, PNP, PNPLA3, PNPLA4, PNPLA8, POLA2, POLD3, POLD4, POLDIP2, POLE3, POLI, POLR1D, POLR2M, POLR3K, POM121C, POU4F1, PPARG, PPARGC1B, PPCS, PPIL3, PPP1CA, PPP1CB, PPP1R16B, PPP1R35, PPP1R3C, PPP1R3E, PPP2R2A, PPP2R5B, PPP2R5E, PPP3CA, PPP4R3C, PPP6C, PPT1, PPTC7, PRDM1, PRDM12, PRDX1, PRDX5, PRKAA1, PRKAA2, PRKAB1, PRKACA, PRKAR1B, PRKCA, PRKCE, PRKCG, PRKCH, PRKCI, PRKCQ, PRKD1, PRKN, PRLHR, PRMT7, PRNP, PROCA1, PROZ, PRPF40A, PRR5, PRRX1, PRSS37, PRSS58, PSEN1, PSMA1, PSMA3, PSMA6, PSMB11, PSMB3, PSMB6, PSMB7, PSMC1, PSMC2, PSMD10, PSMD2, PSMD4, PSMD9, PTCH1, PTGER4, PTGES, PTGES3, PTGS2, PTK2, PTK2B, PTN, PTPN20, PTPRC, PTPRZ1, PTTG1, PVR, PYCARD, PYDC2, PYGM, QRFPR, RAB12, RAB13, RAB14, RAB18, RAB31, RAB3D, RAB43, RAB6A, RAB7A, RAB8B, RAC1, RACGAP1, RAD51, RAD51B, RAP1GAP2, RARG, RASGRF1, RASGRP4, RB1CC1, RBBP4, RBBP7, RBFOX1, RBM17, RBM38, RBM4B, RBP1, RBPMS, RCE1, RCOR1, REC8, REG3G, RELA, REN, RETSAT, RFC3, RFFL, RFTN1, RGPD4, RGS2, RHOA, RHOB, RHOH, RHOT1, RIF1, RIMS1, RIPK1, RIPK2, RLIM, RNF157, RNF167, RNF168, RNF19A, RNF19B, RNF26, RNF6, RNPS1, ROCK1, ROCK2, RORB, RPA2, RPGRIP1L, RPL12, RPL14, RPL17, RPL26, RPL32, RPL35A, RPL3L, RPL7, RPL8, RPLP0, RPLP1, RPS12, RPS17, RPS18, RPS19, RPS27, RPS4X, RPS6KB1, RRAD, RRP12, RTP2, RYR2, S100A13, S100A9, S100Z, SAG, SALL1, SAMD14, SAMHD1, SAR1A, SBF2, SCAF8, SCAMP1, SCAMP5, SCD5, SCN11A, SCN2B, SCN3A, SCN5A, SCNN1G, SCP2, SCP2D1, SCRIB, SDHB, SDR16C5, SEC24D, SEC61G, SELE, SELENOM, SELENOS, SEM1, SEMA3C, SEMA5B, SEMA6A, SEMA6D, SEMG2, SEPTIN2, SEPTIN4, SEPTIN9, SERINC3, SERPINA10, SERPINA3, SERPINE1, SERPINE2, SERPINF1, SERPINF2, SETD2, SETDB1, SF3B3, SF3B5, SFRP1, SGCD, SGIP1, SGO2, SGTA, SH3BP4, SHANK1, SHH, SHMT2, SHTN1, SIGLEC1, SIPA1L1, SIRPA, SIRT1, SIRT2, SIVA1, SIX2, SKI, SKP2, SLAMF1, SLC11A1, SLC12A1, SLC12A2, SLC13A1, SLC17A7, SLC18A2, SLC1A2, SLC1A5, SLC22A13, SLC27A2, SLC2A11, SLC2A3, SLC2A8, SLC34A3, SLC35A3, SLC36A4, SLC37A1, SLC38A6, SLC39A1, SLC39A10, SLC39A14, SLC39A7, SLC3A2, SLC40A1, SLC46A1, SLC47A1, SLC4A10, SLC51B, SLC5A12, SLC5A2, SLC5A5, SLC6A3, SLC6A4, SLC6A5, SLC7A6, SLC8A1, SLC8A3, SLC9A8, SLC9B2, SLC9C1, SLCO1A2, SLCO3A1, SLU7, SMAD2, SMAD3, SMAD4, SMAD9, SMARCA5, SMARCB1, SMN1, SMOC2, SMPD1, SMTNL2, SMURF1, SNAI1, SNCA, SNRNP200, SNX21, SOD2, SORCS1, SORL1, SOX10, SP100, SP7, SPAG1, SPAG8, SPAM1, SPART, SPDL1, SPEN, SPHK1, SPI1, SPIC, SPICE1, SPIN1, SPIRE1, SPNS2, SPP1, SPRY4, SPTBN1, SPTBN5, SPX, SRC, SRF, SRSF1, SRSF9, SRXN1, SSTR5, ST3GAL3, STAP1, STAT6, STEAP2, STH, STIM1, STING1, STK3, STK32C, STK38, STK38L, STK39, STK4, STMN1, STOX1, STX1A, STX5, STX7, STXBP1, STXBP6, SUGP1, SULT1A2, SULT6B1, SUMO1, SUN5, SUPT7L, SYCE3, SYMPK, SYT10, SYT11, SYT12, SYT8, SYTL1, TAB3, TACR3, TAF1L, TAF5L, TAOK2, TAP1, TARM1, TBC1D10C, TBC1D20, TBX2, TBX20, TBX21, TCFL5, TDO2, TDRD12, TDRD9, TEAD2, TEKT3, TENM3, TERF1, TERF2, TERT, TESC, TEX19, TF, TFPT, TFR2, TG, TGFA, TGFB1, TGFB2, TGFB3, TGFBR1, TGFBR2, TGFBR3, TH, THADA, THOC2, THOC7, TICAM1, TIFAB, TINF2, TLN1, TLR2, TLR9, TMC6, TMCO6, TMEM100, TMEM14A, TMEM14B, TMEM14C, TMEM150A, TMEM165, TMEM258, TMEM33, TMEM38B, TMEM64, TMEM91, TMIGD2, TMSB4X, TNF, TNFSF18, TNKS, TNMD, TNNC1, TNNT2, TNRC6C, TP53, TP53BP1, TPCN2, TPR, TRA2B, TRADD, TRAF1, TRAF6, TRAPPC12, TRAPPC2, TREM2, TREX1, TRIAP1, TRIB3, TRIM36, TRIM51G, TRIM6, TRIM67, TRIM68, TRIM71, TRIP11, TRPC1, TSC1, TSEN15, TSEN34, TSHB, TSKS, TSNAX, TSPAN13, TSPY8, TSPY9, TSPYL2, TTBK1, TTK, TTYH2, TUBA1C, TUBA4A, TUBB2A, TUBB8, TUBG1, TUBG2, TWIST1, TWSG1, TXK, TXNIP, TXNRD1, TYRO3, TYW1, TYW2, U2AF2, UBC, UBE2D3, UBE2E1, UBE2V2, UBE3A, UBQLN4, UBR1, UEVLD, UFD1, UGP2, UHMK1, ULK1, UNC13C, UNC13D, UNC5CL, UPF3B, UQCRB, USB1, USP28, USP36, USP47, USP48, USP51, USP8, VAC14, VAMP3, VAMP8, VAPA, VAV3, VCAM1, VCP, VDR, VEGFA, VEGFC, VGLL4, VIP, VIRMA, VPS11, VPS18, VPS37A, VPS9D1, VSTM5, WAC, WASF3, WASHC2C, WASHC5, WBP4, WDR19, WDR5, WFS1, WNK2, WNT10B, WNT11, WNT3A, WNT4, WNT5A, WNT6, WNT8B, WNT9A, WRN, WRNIP1, WT1, WWP1, XIAP, XPO5, XRCC5, YIF1A, YJU2, YPEL3, YWHAZ, ZBED1, ZBTB16, ZC3H12A, ZDHHC14, ZDHHC15, ZDHHC2, ZFAND1, ZFPM2, ZFYVE27, ZNF219, ZNF366, ZNF488, ZNF554, ZNFX1, ZNHIT6, ZPR1, ZWINT

Column: mmc5.xlsx-h_all_v2022_1_Hs_symbols-Unnamed_103
Genes (1783): ABCA12, ABCA3, ABCC2, ABCC8, ABCG1, ABHD17B, ABL1, ABL2, ABR, ABRA, ACADM, ACHE, ACOT13, ACSBG2, ACSL5, ACTB, ACTG1, ACTN1, ACTN3, ACTN4, ACTR6, ACTR8, ACVR1C, ADAMTS16, ADAMTS20, ADCY3, ADCY4, ADCY8, ADD1, ADH1C, ADIPOQ, ADIPOR2, ADORA2A, ADPGK, ADRB1, AFDN, AFF2, AFF4, AGAP2, AGBL4, AGER, AGO1, AGO2, AGO4, AGTR2, AGXT2, AHCY, AICDA, AIDA, AIFM3, AK9, AKAP10, AKR1C2, AKR1C3, AKT1, AKT2, ALDH1A1, ALDH1A2, ALDH5A1, ALDOA, ALDOC, ALG13, ALOX15, ALPL, AMBP, AMBRA1, AMOT, AMT, ANGPT2, ANGPT4, ANK2, ANKRD13A, ANKRD2, ANO3, ANO8, ANOS1, ANXA1, AOC3, AP1B1, AP1G1, AP1S3, AP2M1, AP3B1, AP3M1, APBB1, APOA2, APOB, APOC1, APOE, APPL1, APPL2, AQP3, ARC, AREG, ARF4, ARF6, ARG1, ARHGAP21, ARHGAP39, ARHGEF10, ARHGEF18, ARHGEF25, ARHGEF26, ARHGEF7, ARID1A, ARID5A, ARK2C, ARMC8, ARNT, ARRB2, ASB2, ASIC2, ASIC3, ASS1, ASTE1, ASZ1, ATAD5, ATF2, ATF3, ATF5, ATF6, ATF7, ATL2, ATN1, ATOH7, ATP12A, ATP13A2, ATP1A3, ATP1B1, ATP23, ATP2B1, ATP2B4, ATP5F1A, ATP5MK, ATP5PF, ATP6V0B, ATP6V0D2, ATP6V1A, ATP6V1B1, ATP6V1H, ATP7A, ATP8B3, ATXN7, AURKA, AURKB, AVPR1B, AXIN2, AXL, B4GALNT3, B4GALT1, B4GALT2, B4GALT5, BAAT, BACE2, BAD, BAG3, BAIAP2L1, BARD1, BAX, BBS2, BCKDHB, BCL2, BCL7C, BCL9, BCL9L, BEGAIN, BEND3, BHLHA15, BID, BLM, BLOC1S4, BMP4, BMP7, BNIP3, BOP1, BORCS5, BRCA1, BRCA2, BRD4, BRD7, BRPF3, BSCL2, BSG, BUB1, BUD13, BUD31, C10orf71, C10orf90, C1QBP, C1orf146, C4BPA, C4BPB, C5AR1, CAB39, CAB39L, CABIN1, CACNA1C, CACNA1E, CACNA2D1, CACNB2, CACNG5, CACNG6, CALM1, CAMK2B, CAMP, CAPNS2, CAPZA2, CARD8, CASP8, CASP9, CASQ1, CASQ2, CASR, CAV1, CAV3, CAVIN1, CBARP, CBFA2T3, CBL, CBX5, CBX8, CCAR2, CCDC61, CCDC66, CCDC88B, CCDC88C, CCKAR, CCL25, CCL3, CCL3L3, CCNB1, CCND2, CCR7, CCSAP, CD101, CD109, CD14, CD1D, CD2, CD209, CD2AP, CD300A, CD33, CD36, CD44, CD5L, CD74, CD86, CDC23, CDC25A, CDC25B, CDC42BPA, CDC50A, CDC5L, CDK1, CDK10, CDK16, CDK5RAP2, CDKN1C, CDT1, CELF4, CENPE, CENPW, CENPX, CEP192, CEP55, CES3, CFAP46, CH25H, CHD3, CHD7, CHDH, CHEK1, CHL1, CHMP4A, CHMP4B, CHMP7, CHN1, CHPF, CHRAC1, CHRDL2, CHRM1, CHRM3, CHRM4, CHRM5, CHRNA1, CHRNA3, CHRNA9, CHRNE, CHST1, CILK1, CIMAP3, CIRBP, CISH, CIT, CKLF, CLASP1, CLASP2, CLCN4, CLCN6, CLDN18, CLDN19, CLDN3, CLDN5, CLEC4G, CLIC1, CLIC2, CLIC3, CLIC4, CLIC6, CLIP3, CLN3, CLPB, CLRN1, CLU, CMA1, CMPK2, CMTR1, CNBP, CNIH2, CNN2, CNOT2, CNP, CNTN2, COL11A2, COL13A1, COL15A1, COL1A1, COL3A1, COL4A4, COL5A1, COPS5, CORO1C, COX6A1, COX6A2, COX7A1, COX7C, CPA3, CPE, CPEB1, CPM, CPN1, CRB2, CREB1, CREB3L1, CRHBP, CRIP1, CRLF2, CRMP1, CRP, CRYAB, CSF1, CSF2, CSHL1, CSNK2A1, CSNK2A2, CST1, CST2, CT45A7, CTNNB1, CTNND1, CTSH, CTTN, CXCL11, CXCL3, CXCL5, CXCL9, CXCR2, CXCR4, CYB561A3, CYC1, CYFIP1, CYFIP2, CYP2F1, CYP4A22, CYP4F2, CYP4F22, CYP51A1, CYSLTR1, DAAM2, DAB1, DAB2IP, DACT1, DACT2, DAG1, DBF4, DBF4B, DCAKD, DCK, DCP1A, DDHD2, DDOST, DEFB104A, DEFB114, DENND1A, DENND2C, DFFB, DGKQ, DHPS, DHX36, DHX58, DHX8, DHX9, DIO1, DIP2B, DIPK2A, DIRAS1, DISC1, DKK1, DLD, DLG1, DLG3, DLG4, DLL1, DLX6, DMAC2, DMP1, DMTN, DNA2, DNAAF19, DNAAF4, DNAH6, DNAI3, DNAJC15, DNAJC27, DNASE1, DNASE1L1, DNM1, DNMT3A, DOCK2, DOCK5, DOCK8, DPAGT1, DPF1, DPP4, DPYSL2, DPYSL3, DRAM1, DRC4, DRD2, DRD3, DRD5, DRG1, DSCC1, DTNBP1, DUSP16, DUSP6, DVL1, DVL3, DYNC1LI1, DYNC2I2, DYNLL2, DYNLRB1, DZIP1, E2F1, E2F7, ECRG4, ECSCR, EDN1, EDN2, EDNRA, EEF1A2, EEF2K, EFCAB9, EFEMP1, EFNA2, EFNB2, EFNB3, EGF, EGFR, EGLN1, EIF2B2, EIF2D, EIF2S2, EIF2S3B, EIF3B, EIF3C, EIF3E, EIF3H, EIF4G1, EIF4G2, EIF6, ELAVL1, ELAVL4, ELK1, ELL3, ELMOD2, ELOA, ELOVL7, ELP3, EMD, EMX1, ENPP2, EP300, EPHA4, EPHA7, EPHB2, EPO, EPPK1, EPS8, ERCC1, ERCC2, EREG, ERMP1, ERN1, ERN2, ERP29, ERP44, ESRRA, ESYT1, ETFA, EVPL, EXOC4, EXOSC3, EXOSC6, EXOSC8, EXPH5, EYA1, EZH2, EZR, F11R, F2, F2R, F2RL1, FADD, FAF1, FAH, FAIM2, FAM20B, FAM3B, FBLL1, FBXO17, FBXO4, FBXO45, FBXO5, FBXW7, FBXW8, FCHO1, FDXR, FEN1, FER1L5, FERMT1, FERMT2, FEZF2, FFAR3, FGA, FGD4, FGF1, FGFRL1, FGG, FGL2, FICD, FIG4, FIGNL1, FKBP1A, FKBP1B, FLNA, FLOT2, FLT3, FMN2, FMO1, FN1, FOLR1, FOXA2, FOXA3, FOXE1, FOXF1, FOXF2, FOXN4, FOXO3, FOXP3, FOXR1, FPR1, FRG1, FRMD4A, FRMD7, FRMPD2, FSHR, FTCD, FTO, FUCA1, FUNDC2, FUOM, FUT1, FYTTD1, GABARAP, GABBR1, GABRA2, GABRB2, GABRG1, GABRR1, GABRR2, GAD1, GAK, GAL3ST4, GALC, GALNT13, GALR3, GAS1, GAS6, GATA3, GATA4, GATB, GCLM, GCNA, GCSAM, GDPD1, GET1, GFRA1, GGH, GGT5, GHRH, GHRHR, GHSR, GIGYF2, GINS3, GIP, GIPC1, GIT1, GJA5, GJB3, GJB5, GLCE, GLG1, GLI2, GLMN, GLRA1, GLRA2, GLT6D1, GLUL, GMEB1, GMPS, GNAI1, GNAI2, GNAT3, GNG11, GNG12, GNG3, GOLGA7B, GOLGA8B, GOT1, GP9, GPC3, GPD1L, GPR149, GPR15LG, GPR37, GPR55, GPR68, GPR75, GREM1, GRIA2, GRIK2, GRIN2C, GRIN2D, GRINA, GRIP2, GRK2, GRM5, GSDMD, GSK3A, GSK3B, GSN, GTPBP4, GYS1, GZF1, H2AC13, H2AC14, H2AC18, H2AC19, H2AC20, H2AC4, H2BC10, H2BC12L, H2BC17, H2BC21, H2BC26, H2BC7, H2BC8, H2BC9, H2BW2, H3-3A, H3C1, H3C10, H3C11, H3C14, H3C15, H3C2, H3C7, H4C11, H4C2, H4C5, H4C6, HACD1, HADHA, HASPIN, HBEGF, HBZ, HCFC1, HCN2, HDAC1, HDAC4, HDAC9, HDGFL3, HECTD1, HECW1, HELB, HES1, HES5, HEY1, HEY2, HGF, HIF1A, HILPDA, HIP1, HIP1R, HLA-A, HLA-DQA1, HLA-DQA2, HLA-DQB2, HLA-DRB1, HLA-DRB5, HLA-E, HMGB2, HNF1B, HNF4A, HNRNPC, HOXA13, HOXA3, HOXA7, HP1BP3, HPGD, HPN, HPSE2, HS3ST3A1, HSD17B1, HSF1, HSP90AB1, HSPA1A, HSPA2, HSPA5, HSPA8, HSPB2, HSPB6, HSPH1, HTR2B, HTR6, HYCC1, IAPP, ICA1, ICE1, ID4, IDH1, IFI16, IFIT2, IFNA16, IFNA4, IFNAR1, IFNB1, IFNG, IFT140, IFT43, IFT57, IFT74, IGF1R, IGFBP1, IGLL1, IGSF11, IHH, IKZF3, IL10, IL12A, IL12B, IL13RA2, IL17A, IL17F, IL18BP, IL1B, IL21, IL22RA1, IL26, IL27RA, IL31RA, IL36RN, IL5, IL7, IL7R, IL9, ILF3, ILK, IMP3, IMPA1, INHBA, INPP5E, INPP5F, INS, IRAK1, IRAK2, IRAK3, IRF3, IRF7, IRX1, ISCA1, ISL1, ITCH, ITGA1, ITGA5, ITGA8, ITGAM, ITGAV, ITGB1BP1, ITGB2, ITGB4, ITGB5, ITGB8, ITIH2, ITIH3, ITPKA, ITSN1, IWS1, JAG1, JAG2, JAK2, JAM2, JARID2, JCHAIN, JMJD6, JUP, KANK1, KAT2A, KCNA1, KCNAB1, KCNC1, KCNE2, KCNG3, KCNJ11, KCNJ2, KCNJ5, KCNK10, KCNK3, KCNV2, KDELR1, KDM1A, KDM1B, KDM4A, KDM5B, KDM6B, KIAA0319, KIAA0586, KIF16B, KIF26B, KIF2C, KIF5A, KIR2DL4, KITLG, KL, KLF5, KLHDC2, KLHL13, KLHL25, KLHL31, KLHL5, KLK14, KLK2, KLK8, KLKB1, KLRC1, KMT5A, KMT5B, KMT5C, KPTN, KRT12, KRT20, KRT26, KRTAP4-5, KRTAP5-1, LAMA1, LAMA2, LAMB1, LAMP5, LAPTM5, LBR, LCE2C, LCK, LCLAT1, LDLR, LEPR, LETM1, LGALS3, LGALS8, LGR4, LHCGR, LHFPL5, LHX1, LHX5, LHX9, LIF, LIG3, LILRA5, LILRB1, LILRB4, LIMA1, LIMK1, LIN7A, LMNA, LOC102723407, LPAR1, LPIN1, LPL, LRCH1, LRFN3, LRP2, LRP5, LRRC40, LRRC4B, LRRTM1, LSM11, LSM6, LTBP2, LYG2, LYN, LYZ, MAF, MAG, MALT1, MAP1A, MAP1LC3A, MAP1S, MAP2, MAP2K5, MAP3K11, MAP3K13, MAP3K8, MAPK1, MAPK14, MAPK15, MAPK3, MAPK8, MAPK9, MAPKAPK3, MAPKBP1, MARK4, MAT1A, MAVS, MBL2, MCHR2, MCL1, MCM2, MCM5, MCOLN3, MCU, MDK, MDM2, ME1, MECOM, MED1, MED20, MED23, MEF2C, MEFV, MEGF8, MEIS2, MEPE, MESP1, MET, METTL9, MEX3C, MFF, MFGE8, MGAT2, MIER1, MIF, MIS12, MKKS, MLLT6, MLXIPL, MMP14, MMP9, MNAT1, MNDA, MOAP1, MORF4L1, MPP1, MRE11, MRGPRD, MRM2, MRPL32, MRPL44, MRPL54, MRPS12, MRPS27, MSH2, MSMP, MSN, MT-ATP6, MT-CO2, MT-ND2, MT-ND4L, MT1F, MT3, MTA2, MTBP, MTCL1, MTLN, MTM1, MTNR1B, MTO1, MTOR, MTR, MUC20, MYADM, MYH11, MYO10, MYO16, MYO1F, NAA15, NAA60, NAB2, NAGA, NAT8, NCBP1, NCOA6, NCOR2, NDEL1, NDUFA5, NDUFA7, NDUFAF7, NDUFB2, NDUFB3, NDUFB8, NDUFS2, NDUFS5, NDUFV3, NECTIN1, NECTIN2, NEDD8, NEK10, NEK2, NEO1, NETO1, NF1, NF2, NFAM1, NFATC4, NFE2L1, NFE2L2, NFKBID, NFYB, NGF, NGFR, NHP2, NIBAN1, NKIRAS1, NKX2-3, NKX2-5, NKX2-6, NKX3-1, NKX6-1, NLRC4, NLRP13, NLRX1, NME1, NNMT, NOCT, NOD2, NOG, NOL3, NOLC1, NOS2, NOS3, NOTCH1, NOTCH3, NOTUM, NOX3, NOX4, NPFFR2, NPHP3, NPNT, NPPA, NPPC, NPS, NPTN, NPY, NPY5R, NQO1, NR1H2, NR1H4, NR2C1, NR3C1, NR5A1, NR5A2, NRDC, NRP2, NRROS, NRXN1, NSDHL, NSG2, NSUN3, NSUN5, NTF3, NTN1, NTNG1, NTNG2, NTRK1, NUCLEOLIN, NUDT2, NUDT4, NUP107, NUP133, NUP155, NUP188, NUP214, NUP54, NUP85, NUP88, NUPR1, OAS3, OGFOD1, OGT, OIP5, OPRD1, OPRM1, OR11H6, OR2AJ1, OR4D5, OR52R1, OR5D18, OR5M8, OR5P3, OR5T2, OR8K3, OR8U8, OR9G1, OS9, OSBPL1A, OSBPL8, OSCAR, OTP, OVOL2, OXT, OXTR, P2RX1, P2RX2, P2RX3, P2RX7, P2RY4, P4HA1, P4HTM, PACRG, PADI2, PAEP, PAF1, PAK1, PAK6, PALLD, PALMD, PAQR3, PARD6A, PARK7, PARP1, PARP14, PARP3, PASK, PATL1, PBK, PBRM1, PC, PCBD1, PCDHB11, PCDHGC4, PCK1, PCNA, PCSK9, PDE4D, PDE8B, PDGFB, PDXP, PDZD11, PER1, PER2, PEX1, PEX10, PEX5, PF4, PFDN5, PFKFB1, PGK1, PGRMC1, PGS1, PHB1, PHB2, PHIP, PHLDB2, PIGG, PIK3C2A, PIK3C2G, PIK3CA, PIK3CB, PIK3R2, PIK3R4, PIKFYVE, PIM3, PINK1, PIP4P1, PIP5K1C, PITPNA, PITPNM3, PKD1, PKHD1, PKLR, PKN1, PLA2G12B, PLA2G2F, PLAAT4, PLCB1, PLCD1, PLCE1, PLCG1, PLCG2, PLD4, PLEC, PLEK, PLEKHM2, PLEKHN1, PLK4, PLP1, PLPP6, PLPPR4, PLSCR2, PLXNA3, PLXND1, PMAIP1, PML, PNLDC1, POLD3, POLE4, POLL, POLN, POP1, POPDC1, POR, PPARA, PPARD, PPARGC1A, PPARGC1B, PPP1CC, PPP1R12A, PPP1R13L, PPP1R1B, PPP1R3A, PPP1R3C, PPP1R3F, PPP1R3G, PPP2R1A, PPP2R3C, PPP3CB, PRDM16, PRDM7, PREPL, PRIM2, PRKAA1, PRKACA, PRKAG3, PRKCD, PRKCG, PRKCI, PRKCZ, PRKDC, PRKN, PRLH, PROK1, PROX1, PRPF38A, PRR5L, PRRC1, PRSS55, PRSS56, PRXL2C, PSAP, PSEN1, PSMA1, PSMA5, PSMB3, PSMB4, PSMB5, PSMB6, PSMB9, PSMC3, PSMC3IP, PSMD1, PSMD3, PSMD4, PSME3, PSMF1, PSPN, PSTK, PTCH1, PTCH2, PTF1A, PTGES3, PTH, PTK2, PTK2B, PTK6, PTN, PTPN20, PTPN22, PTPN3, PTPRT, PTTG1IP, PUM2, PVR, QSOX1, RAB11A, RAB12, RAB26, RAB27B, RAB3GAP1, RAB40AL, RAB8A, RABGEF1, RABIF, RAC1, RAC2, RACGAP1, RAD21, RAD51C, RAE1, RAF1, RALBP1, RAMP2, RANBP3L, RAP1B, RARA, RARB, RASA1, RASA3, RASGRF2, RBBP4, RBBP6, RBBP7, RBFOX1, RBM14, RBM15B, RBM17, RBM3, RBM39, RBP1, RBP4, RC3H2, RCAN3, RCHY1, RDH11, RDH8, RELA, RELCH, RET, RETN, RETREG3, RFC4, RFTN1, RGS3, RGS9BP, RHOA, RHOG, RHOH, RIGI, RIPK3, RLF, RLIM, RNF126, RNF19A, RNF19B, RNF25, ROCK1, ROCK2, ROM1, RPA2, RPGRIP1, RPL23A, RPL26, RPL3, RPL34, RPL7A, RPL8, RPLP1, RPLP2, RPS10, RPS19, RPS2, RPS26, RPS3, RPS4X, RPS4Y2, RPS6KA4, RPS6KB1, RPTOR, RREB1, RRN3, RSF1, RSPO2, RUFY3, RXRA, RYK, SAA1, SART3, SASH1, SATB2, SCAP, SCARB1, SCEL, SCLT1, SCN4A, SCN4B, SCT, SDC1, SDCBP, SDF2L1, SDHAF2, SDHC, SEC13, SEC14L2, SEC23A, SEC63, SELENOM, SELENON, SEMA4C, SEMA4G, SEMA5B, SENP7, SEPTIN5, SERINC5, SERPINA5, SERPINA6, SERPINB10, SERPINB2, SERPINF2, SESN1, SESN2, SESN3, SF3B1, SFN, SFRP1, SFXN1, SFXN2, SGK1, SGPP1, SH3RF1, SH3TC2, SHANK3, SHC1, SHH, SHOX2, SHROOM1, SHROOM2, SIK1, SIN3A, SIPA1, SIPA1L1, SIRPA, SIRT6, SKI, SKP2, SLAIN1, SLAMF8, SLC10A1, SLC11A2, SLC12A2, SLC12A3, SLC15A1, SLC15A4, SLC16A8, SLC17A5, SLC17A6, SLC18A3, SLC1A3, SLC1A6, SLC22A11, SLC23A1, SLC24A1, SLC24A3, SLC25A31, SLC25A6, SLC26A5, SLC28A2, SLC2A4, SLC34A1, SLC35H1, SLC38A2, SLC38A6, SLC39A8, SLC44A1, SLC44A3, SLC46A1, SLC47A2, SLC4A8, SLC52A3, SLC5A8, SLC6A1, SLC6A3, SLC6A5, SLC6A6, SLC7A5, SLC8A1, SLC9B2, SLCO1B3, SLITRK1, SLITRK5, SMAD1, SMAD3, SMAD4, SMARCA4, SMC2, SMN2, SMPD3, SMR3A, SMTNL1, SMURF1, SNAI2, SNAP29, SNAPIN, SNCA, SND1, SNPH, SNW1, SNX13, SNX9, SOCS1, SOCS2, SOCS3, SOD3, SORD, SORL1, SOS2, SOST, SOX1, SOX11, SOX14, SOX17, SOX30, SP1, SP5, SPATA6, SPI1, SPINK2, SPIRE1, SPN, SPO11, SPOPL, SPP1, SPRED1, SPRED2, SPRN, SPTA1, SPTBN2, SPTLC1, SQSTM1, SRC, SREBF1, SRF, SRP9, SRPK1, STAC, STAT3, STBD1, STEAP4, STIL, STK39, STK4, STMND1, STOM, STRA6, STX18, STX4, STX5, STXBP1, STXBP2, STXBP5, SUB1, SULT1A1, SULT1C3, SUMF1, SUMO2, SUN1, SUN5, SUPT20H, SUPT6H, SWAP70, SYNPO2, SYT11, SYT7, SYT8, SYVN1, TAB2, TAF1, TAF6L, TAF8, TAF9B, TAFAZZIN, TAOK3, TAP2, TAPBP, TAS2R7, TASL, TBC1D20, TBC1D21, TBC1D32, TBX18, TBX3, TCAF2, TDO2, TERF2, TERF2IP, TESK1, TFDP3, TFRC, TGFB1, TGFB3, TGM2, THBS1, THOC2, THRSP, THSD4, TIGAR, TIMELESS, TIMM13, TIMM8B, TIMP1, TLR2, TLR3, TLR9, TLX2, TM7SF3, TM9SF2, TMEM165, TMEM178A, TMEM184A, TMEM230, TMEM38B, TMEM53, TMEM59, TMF1, TMX3, TNFRSF9, TNFSF13B, TNFSF4, TNN, TNNC1, TNNI1, TOMM20, TOMM5, TOMM70, TOP1, TPP1, TRADD, TRAF2, TRAF3IP2, TRAF6, TRAK1, TRAPPC12, TREM2, TRIM25, TRIM44, TRIM46, TRIM62, TRIM9, TRIML1, TRIOBP, TRIP11, TRPM2, TRPV1, TRRAP, TSC1, TSC2, TSN, TSNAX, TSPAN13, TSPY3, TSSK4, TTBK2, TTC12, TTC7A, TTF1, TTK, TTL, TTR, TUBB2A, TUBB2B, TUBB6, TUBGCP4, TUFT1, TUT7, TWIST1, TXK, TXNRD1, TYR, TYROBP, U2AF1L4, UACA, UBA52, UBA6, UBAC2, UBASH3B, UBB, UBE2L3, UBE2N, UBE2QL1, UBE2W, UBXN10, UFL1, UGT1A7, UGT1A9, UGT2A2, ULBP1, ULK4, UPF2, UPF3A, UQCR10, UROC1, USE1, USP1, USP14, USP16, USP18, USP20, USP28, USP38, USP47, USP8, VAMP3, VAMP4, VANGL2, VAV2, VDR, VEGFA, VGF, VMA12, VPS26B, VPS35, VPS37C, VPS37D, VPS41, VPS4B, WBP11, WDR48, WDR54, WNK4, WNT1, WNT2, WNT3A, WNT4, WNT7A, WWP2, XBP1, XCL1, XCR1, XDH, XPA, XPO5, XRCC1, XRCC3, XRCC5, XYLT1, YEATS2, YTHDC1, YWHAE, YWHAH, YY1, ZBTB7A, ZC3H12A, ZDHHC11, ZDHHC2, ZDHHC21, ZFP36, ZFYVE27, ZNF274, ZNF451, ZNF689, ZNF703, ZNF827, ZNF830, ZW10, ZWINT
